Source: Rummagene, which extracts columns of genes from supplementary tables. Genes are given as human symbols even where the study used another organism, and not in the table's order.

Genes (10): ACTB B2M CXCL8 CYP1A1 FABP1 FABP2 FABP5 GAPDH RPL4 YWHAZ
Column: CFG2010-469583.nxml--Symbol
Caption: ligand 2, IRG6, ceruloplasmin, CYP1A1, A2M, SERPINA1, MMP-13, FBXO32, MX1, DDX58, TXNIP and TRXR1 (**Table 4**)  Microarray data expressed as a log2 fold change of the transcriptional response of IPEC-J2 cocultured with inflammatory stimuli as compared to the control. Genes common to at least two out of four treatments are given (for full list see Supplementary Material)Gene symbol—PEG10CXCL2IL8AREGIRG6CYP1A1IL1AA2MSERPINA1MMP-13FBXO32MX1DDX58OLR1TXNIP

Genes (14): A2M AREG CXCL2 CXCL8 CYP1A1 FBXO32 IL1A MMP13 MX1 OLR1 PEG10 RIGI SERPINA1 TXNIP
Column: CFG2010-469583.nxml--Unnamed_7

Paper: PMC3034941
